Source: Rummagene, which extracts columns of genes from supplementary tables. Genes are given as human symbols even where the study used another organism, and not in the table's order.

Genes (1408): PRCP, GNB1, XIAP, ABHD10, TRA2B, FAHD2A, SMC4, BRD4, PSMD12, PACSIN3, SEPTIN9, ISYNA1, LRPAP1, TBR1, DHX9, GBA1, MYG1, SRA1, DHCR7, LETM1, RNF114, CTSB, MYCBP, TARDBP, LARP4B, SSU72, WNK2, HYOU1, TNPO3, NUP62, EIF3D, IWS1, RAB10, VDAC2, DYNC1I2, RPS2, IRGQ, XPO1, SRSF6, SUGT1, SLC16A11, TUFM, PYGL, TUBA1B, SNRPF, ATP6V1A, APPL1, EIF4G1, SPTAN1, RPA2, HADHA, MTPN, PPIF, LASP1, EPB41L2, TPM3, CLPP, RPS7, CHORDC1, SHTN1, BOD1L1, AIP, PPP2CA, CNOT12, CCT6A, USO1, TM9SF2, PREP, ATP5F1B, APEX1, TMF1, PRDX5, GSTO1, MMS19, DARS1, VDAC1, CTSD, PRKDC, PPP4C, PPM1G, ANP32B, HCFC1, GBE1, PRRC2A, PSMC2, P4HA1, RPS11, TIMCC, NUCB1, HNRNPDL, G3BP1, OXSR1, EIF3L, ARHGDIA, FASN, IGF2BP3, ATOX1, IDH2, ACIN1, PYCR1, SLC16A1, CARHSP1, ATXN10, ASNS, SLC25A6, DPYSL5, FOXK1, ALDH2, SBDS, BAG3, STRN3, IARS1, ACADM, CAAP1, PTRH2, RPS24, TXLNG, GIPC1, DBN1, TOMM34, COPB1, MATR3, HNRNPH1, GORASP2, ECI2, SETD7, LONP1, CUL4B, EIF4ENIF1, TSLIG2, DNAJB1, NPEPPS, AARS2, ALDOC, HACD3, RPL7, HSD17B4, ACAA2, NUP37, PDHA1, PFN1, GNB2, RPL10A, ATP2A2, RPS16, SEPTIN7, HADHB, CFAP298, CKAP4, RPSA, RPS17, PEX19, BCCIP, WDR33, MTHFD2, RUVBL2, EIF4B, PES1, SLIRP, RANBP1, PTK7, CYB5R3, SAR1B, JAGN1, LIMD1, PPM1F, EDC4, YWHAH, CAP1, APOA1, HIBCH, AHCY, GCC2, YWHAB, TTC4, RRM1, LMNA, RACK1, MCM5, CAT, USP7, LBR, RAB1B, HNRNPA2B1, RPL13, CA2, DFFA, PDIA3, DUT, PEBP1, GSPT1, AHCYL1, POTEE, ALDH1B1, HNRNPA1, GSTP1, IDH3A, RPL26, ACBD3, PSMA5, MCM7, SFXN1, ANXA5, TAGLN2, PUF60, FOXK2, PLOD2, CSE1L, ACACA, RRBP1, FKBP8, PGP, CTSC, SDHA, TSC22D2, FARSB, NUDC, TJP1, CENPV, ILF3, CHAMP1, PACSIN2, VCP, HSPB1, SNX5, NUP214, DSG3, NUP98, TPI1, U2AF1, ADSL, DLG3, TFAP4, PAICS, EIF3H, NSF, UGGT1, DHFR, ERO1A, USP34, SARS1, AAGAB, FBL, TXNDC12, CRKL, CNN3, PTGES2, KLC1, RPL6, CLTA, TIAL1, SDF4, IFT74, BCLAF1, TUBA1C, LARP1, CADM1, HADH, ANXA2, GNS, CPSF6, DIABLO, CRLF3, KIAA1671, GGH, DVL2, BDH2, PPIA, PLS3, BLM, HMBS, AGL, IARS2, PPP5C, USP5, TUBB6, LARS2, PSMA3, PSME3, STAU1, MPST, LSM8, CYB5A, CLTC, EDC3, PA2G4, RBM39, HHLA1, PITRM1, PYCR2, TMEM236, SRP14, CSNK2A1, RCN2, CHCHD3, MRTFB, GOLGA3, ANKRD17, PTPRF, HSPA5, AIFM1, TRIM33, TOR1AIP2, TUBB, FNDC3A, DNAJA2, SUCLA2, BLMH, HSPE1, CSDE1, MKI67, ATIC, COPS8, TTLL12, MCMBP, HSPA8, PGLS, PHGDH, SAFB, P4HB, RBM25, CPOX, HDGFL2, PC, ESD, PALM2AKAP2, MTHFD1L, SQSTM1, TAF15, SRP9, GANAB, EPS15, HMGB1, BABAM1, SUPT5H, FARSA, NCAPH, UBA6, RPS29, CTBP1, MDH1, SGTA, AHSG, HGS, FKBP4, SCRIB, HNRNPU, FUBP1, RPL13A, CSTB, FKBP10, YWHAQ, CRNKL1, VDAC3, BRAP, COPS4, GPS1, DDT, PSMB5, YWHAG, RPS9, RANBP9, EIF3CL, FLG2, PRPF8, RPL7A, ZNF703, HMGB3, THOC3, CLIC1, BRD8, PPP1R12A, TKT, HNRNPD, CHCHD2, RBMX, LOC102724023, AP2B1, NOTCH1, RBM14, PPP1CC, WNK1, BLVRB, PSMC6, OPA1, RPS26, HNRNPC, DTYMK, OLA1, BUB3, GARS1, YTHDF3, PSMD1, ZPR1, STRAP, HNRNPAB, GTF3C1, RAB21, MIF, GATAD2B, PFAS, PCBP2, MRPS23, XRCC5, ELAVL1, PRPS1, S100A11, HDHD5, PAK2, HNRNPA0, RPL35A, PNPT1, EIF2S1, PNP, COASY, PGK1, VKORC1, FUBP3, RARS1, SGSH, ZYX, RPLP0, SUMO4, DDX1, SF3B1, MRPS27, CLIP1, RABEP1, KDELR1, ADRM1, NDUFA8, HDGF, PTPN11, LMAN1, RPL3, SF3A2, HK2, SCP2, HNRNPH2, AP1G2, DST, GLUD1, TRAFD1, RPS5, PSMA4, HSPH1, CCT2, QKI, CPSF7, DHX30, UQCRH, MDH2, TBC1D4, VIM, AK2, ACO2, NPC2, GPATCH8, ZC3H4, PHACTR4, MAP4, RPS20, DDX39B, IKBKG, ACLY, TPP1, RPL18, RANGAP1, GGA1, PSMC4, VAT1, HIBADH, PABPC1, CKB, RFC3, HNRNPF, CMC2, EIF3B, SRRT, SNRPE, BAIAP2L1, FSCN1, PUS1, RBM17, DARS2, CASC3, PCBD1, UQCRC2, SRRM2, HINT1, RPL37, DLG1, CNPY2, EIF4H, SAE1, PLRG1, NUP43, PAFAH1B2, GSR, HSP90B1, RPS13, UBQLN1, PHF5A, NUP50, PELO, MYH9, PPT1, APOE, TNPO1, ADH5, RPS14, CHD4, MRPL11, MARS1, NUFIP2, CEP135, HSPA9, SF3B5, HRNR, LAMTOR5, LARP4, SON, PPP1R8, RAI14, COPZ1, QPRT, PPIH, COPB2, NEFM, ZRANB2, PRDX4, RPL24, MTHFD1, MCM6, SH3GLB1, ZC3H14, PRMT5, PSMB1, VTA1, SNX6, DIS3, JPT2, KPNB1, PLD3, HSPA4L, ANP32A, DNAJC8, TARBP1, CSTF2, TCERG1, ITGA5, PAFAH1B3, PDCD2L, PSMC3, LSM14A, MYBBP1A, HS1BP3, NOTCH2, RBM26, DRAP1, PCMT1, GOT1, ABRACL, PDLIM5, SRSF2, ZC3H11A, SUGP2, ARF3, PPFIA1, SNAP23, MAPK1, TARS1, CFL1, SEC31A, SAMD4B, YTHDF2, PRRC1, RUFY1, UBAP2L, CLUH, PPAT, CREG1, ATAD3B, PSMD6, FLNB, EMD, PLAA, CAND1, ALYREF, SH3GL1, PNN, SEC23A, PTGFRN, AKR1B1, ACSL3, FAM50A, HOOK1, RPL11, SET, COX5A, PGD, PTCD3, UBQLN2, TXN, SNRNP70, PFDN2, PSMD4, EIF3I, CTTN, RPL30, ETHE1, KIF5B, WARS1, RPS3A, WDR1, TXLNA, PRDX1, DCTN1, PSMF1, EIF2S2, ANXA6, RPA1, RCC1, NAP1L4, RPL31, PIN4, PVR, GLO1, TBCB, NUCB2, MAPRE1, SASS6, MTCH2, CENPF, SLC4A1AP, KHDRBS1, UBE2V1, HK1, MRPL1, C1QBP, XRCC6, ELAVL2, CALD1, PLXNB2, NUDT5, CCT7, NME1, AMOT, PFN2, DNMT1, NRF1, RPL27A, CHMP4B, PSMA6, BCKDHA, PSMA2, ATP1A1, PPA1, BTF3, PDCD5, RMDN1, ATP5F1A, RBX1, EIF3G, SPAG9, CYFIP2, NAA10, SRSF3, UBA1, CTPS1, ACOT13, GDI2, CLN5, ABCF1, U2AF2, IMMT, PGM1, CR1L, EEF1A1, TOMM70, OCIAD1, RTRAF, SEPTIN11, EIF4A1, LAMTOR1, MYH10, LAMP2, DLAT, LAMC1, SRRM1, UBE2L3, EEA1, LMNB2, RPS27A, MRTO4, SNRPA1, CDHR2, CACYBP, G6PD, PROSER2, PRMT1, EIF3E, VPS35, RPS19, PDIA4, AGFG1, COA7, PSMD11, SPCS2, AGK, RBM12B, LSM6, YTHDC1, NUP93, IQSEC1, TRIM28, AHNAK, IPO5, PSAP, TACC3, IRF2BP2, SNRPD1, DCP1A, NUP54, NHLRC2, ADAR, CCDC50, REPS1, HSPA13, SLC3A2, WDR6, UFC1, CAPRIN1, PAIP1, HSP90AB1, PDCD6IP, GOT2, GLG1, TSPAN3, SRM, BSG, CNBP, GNL3, COPG1, PEPD, SPEN, RPL29, SNRNP200, GM2A, RAB5C, ARPC1B, TSPO, SNRPB, RCC2, CASD1, SF3A3, TLN1, DEK, RPL23, RPL5, PSMC1, RTN4, HAT1, TALDO1, PSMD9, CDK2, HMOX2, DYNC1LI1, PSMD10, AKAP8L, RPS3, NUMA1, RTN3, TMED9, DDX3X, ARL3, SF3A1, ALG2, GLOD4, STRN4, SAP130, RPL10, ASMTL, RBM10, CUL1, ECI1, H1-10, CPNE1, NSUN2, DDX42, AKR7A2, TTC38, UBE2T, RAVER1, NDUFAF2, EWSR1, YRDC, LMNB1, SARNP, NAA50, DKC1, RPA3, PSMB7, PKM, RAN, KPNA3, CCAR2, SEPTIN8, PSMB2, EIF4E, ARHGAP17, GPI, RPL14, MCM2, PDIA6, SNX3, BSDC1, NDUFAB1, ARL8A, PRKCI, RPL22, XPO5, ZNF326, SMARCE1, SMC2, LAMP1, FKBP3, SDF2L1, SEC62, NLRP6, RPS25, GTPBP4, HBS1L, WDR77, PPIL1, BICD2, PGRMC1, RAC1, PCBP1, KHSRP, VCL, ADSS2, AKAP12, RPL36, ALDH18A1, AIMP1, RPL19, FXR1, DCTPP1, RCN1, LCP1, DPP3, POLDIP2, NDRG1, RPS6KA3, APEH, RPS10, SNRPG, EEF1D, SNX2, RDH10, CRYZ, DNASE2, FLNA, PSPC1, PGM3, TP53, YWHAZ, TMEM205, ACTR3, NUCLEOLIN, GLRX3, COX4I1, YBX1, RPL39, RANBP2, HNRNPK, CHMP6, LDHB, UBE2D3, GRM1, DPYSL2, USP9X, DAAM2, PFDN5, CS, MAT2A, YLPM1, CCT8, RBM4, RPN2, AARS1, RDX, PRKN, PRKRA, PSMD8, SLC39A10, EIF4A3, ALDH9A1, FOXP1, DDB1, SMARCC2, SERPINE2, YWHAE, THRAP3, SLIT1, GRB2, MSN, ZC3H15, CCT4, MSMO1, KARS1, RBM8A, EMC8, RBM12, ACP1, EEF2, SNW1, RBM33, CAPNS1, ACTN4, CSTF2T, NAP1L1, GMPS, RUVBL1, TES, FTH1, NEK9, PRDX3, RPL28, FLOT1, HDDC3, TMED10, ARIH1, LUC7L2, PARK7, VASP, LTA4H, ATXN2, NUP153, HCCS, HNRNPA3, RPL12, ATP1B3, RBBP7, RPL15, CYCS, RPL27, IGF2BP1, CRYZL1, CCT5, VBP1, FHL1, ATP5MF, RNASET2, PCK2, ST13, ARPC2, EEF1G, RPS18, GART, NDUFA5, ZFR, CDC37, LRRFIP1, ACTBL2, SLC25A5, PLCB3, DDX5, SP140L, SEPTIN2, STMN1, CANX, NCBP1, GAPDH, HNRNPR, HSPA1B, LUC7L3, PPA2, LACTB2, ARGLU1, CLEC16A, COX5B, ALDOA, GNG12, ALDH1A2, FUS, CTNND1, RANBP6, TUBB4B, MDC1, GOLGB1, UBAP2, TMX1, CHCHD6, SF1, PSMB4, P3H1, CCT6B, RPRD2, PPP2R1A, TIPRL, EPRS1, ACAT1, U2SURP, CPVL, CARM1, TPM4, CLNS1A, CLINT1, IPO7, CTH, ERC1, GLB1, KTN1, COXFA4, TPD52L2, DNAJA1, PPP1R9B, NT5DC2, SNRPA, GFPT1, SRSF11, BCAS2, CALU, GLUL, UBE2O, LRRC59, RPS8, H2AZ2, DDI2, ENAH, BAG6, ILF2, OAT, SEC13, STUB1, HOMER3, BRD2, NUDT9, TLE3, FKBP1A, RPS6, UBA3, NARS1, PHF6, CLPB, CDK1, SND1, SHMT2, PDE12, VARS1, OXR1, MCCC1, GPX4, DBNL, DDX19B, EEF1E1, EIF3A, SYAP1, SF3B2, RPL4, SLC25A1, UBE2M, RPRD1B, ZNF207, PSMA8, STT3A, PGAM5, FSIP2, EIF1AD, HDHD3, TMOD3, LIPA, ANXA11, USP19, SUMO1, NONO, RNPEP, PRDX6, ACTB, RNH1, PPID, GOLIM4, PHAX, RPL34, ACTA1, TXNDC17, ALB, SFPQ, BAG2, ENO1, PEAK1, EBP, RPLP1, FAM120A, EEF1B2, HSPA14, IMPDH2, HNRNPL, ARCN1, LRPPRC, PTBP1, WBP2, TTC1, AHSA1, RPL35, COPA, PARP1, DNAJC2, SMARCC1, RNF13, TCEA1, CSRP2, CYB5B, GAPVD1, ZNF503, KIF11, MANF, FUCA2, MTA2, TFAM, RANBP3, ENOX1, HDAC2, PXN, GPHN, HNRNPH3, PDXK, GBA3, RPS27, RPL23A, RTCB, EIF5A, TMPO, PSMD13, LDHA, SEC16A, PDLIM1, CAPZB, STAG2, CORO1C, PML, ITGB1, SYCP1, JUN, EIF2S3, GOLGA4, MAZ, KPNA2, MCM3, RPS15A, CCT3, EFTUD2, QRICH1, TBCA, LIN7C, PRPF40A, PRKCSH, ACTL6A, EDF1, GLA, NAA15, TOR1AIP1, ETF1, UCHL1, DYNC1H1, CD276, TTN, STIM1, RFC2, STIP1, TIMM8A, POLR2G, TRIP11, PFKL, ARMCX3, NUBP1, MAP2K2, PCNA, PSPH, UBE2C, NSFL1C, STAM, RPL37A, ARF4, THOP1, RPL32, TOX4, MAD1L1, API5, ACSL4, NPM1, PUM1, AASDHPPT, PAFAH1B1, TCOF1, AFDN, SERPINH1, CIAPIN1, MUC5B, PRKAR2A, IQGAP1, IRS4, RPS23, SCD, XRN2, RAD23B, MCM4, GRPEL1, PRRC2C, TMEM33, SLC25A3, IGF2R, PPP2R2A, PLIN3, ELOB, QARS1, HUWE1, CYP51A1, NASP, CYC1, SETD2, TACO1, GOLGA2, GALK1, DLD, FH, ELAC2, PSMD3, RPL8, OGA, FLNC, LANCL1, RING1, ENPP4, DYNLL2, RPL17, PSMD14, STOML2, NME2, CDK4, HNRNPM, ACTN1, SRSF7, LPCAT4, PSMB6, CAD, RPL18A, PCCA, GNAI2, AK4, DCTN2, TRIP6, DAZAP1, DAG1, SF3B4, ERP44, ANXA1, BPNT1, RPS21, THOC7, PTGES3, MRE11, RPL36A, UCHL5, GRHPR, TCP1, MYL6, MRPL58, UBXN7, DIAPH2, SPC24, SPDL1, DDX17, CALR, LAP3, CBR1, IKBIP, CD2AP, RPS4X, RHOA, ATG3, SULT1A4, TSN, CDKN2A, PRRC2B, DHX15, SERBP1, PMPCB, TFG, PSMD2, SLK, DDX21, TOMM40, SRI, SNRPD3, SYNCRIP, ERH, VPS4A, ATXN2L, ASAH1, RAB11A, HECTD1, IDH1, SNRPC, CCDC6, SPTBN1, HTATSF1, TECR, RPEL1, ECHS1, GRN, COX8A, POLR1C, UCHL3, ABCE1, PRPF19, CCDC3, HMGCS1, ACADSB, ATP5PB, RPL38, PABPC4, YARS1, HDDC2, TXNDC5, PDHB, PSMA1, DYNC1LI2, MAP1B, EXOC6B, STK26, SUCLG1, CCDC51, TPT1, HDLBP, RPL21, RPS12, NHERF1, CTBP2, VPS29, DNAJC7, RBBP4, GAA, RBM3, IPO9, GOPC, PRDX2, H2BC18, RPN1, EZR, ETFA, EIF1AX, HSPA4, GTF2I, NUP210, HSPD1, YBX3, UPF1, RPS28, CHERP, IFT27, LGMN, H2BC21, DDX18, PRMT3, ARPC4, SF3B3, LARS1, NRAS, HSP90AA1, HPRT1, UBA2, UACA, FDX1, EXOSC7, DDX46, EIF2A, PITPNB, HMGB2, TAB1, MARCKS, SSB, CSK, SPART, UQCRC1, TIMM44, TPR, GRSF1, H2AC20, UBE2Z, PHB1, TRAP1, PALLD, PMPCA, PGAM1, CEP170, ABHD14B, EIF5, BCAP31, SEC23B, LIMA1, MAT2B, DTNBP1, SCO2, NUTF2, PSAT1
Column: 41467_2022_32689_MOESM7_ESM.xlsx-Parkin_C_miniSOG-T_Gene_Symbol
Caption: ligase, and mutations in Parkin are known to cause autosomal recessive juvenile Parkinson’s disease (AR-JP)**4**  Supplementary Data 4

Genes (1409): PPP1R9B, TMED10, RPL36A, HSPA4L, CCT5, IMPDH2, IFT27, TIPRL, PRKCSH, SNW1, PGM1, HNRNPA1, VDAC2, CALU, RANBP6, TRIP6, HHLA1, PSMA2, CCDC50, ELOB, JAGN1, PPA1, SGTA, NSUN2, CSTB, RUVBL2, FKBP4, SLC16A11, KPNB1, RPS6KA3, CDKN2A, CHD4, ANXA11, CSTF2, PHAX, RPS12, WNK1, PEX19, PPP2R2A, NUCLEOLIN, SF3A1, UBA1, RPL30, PGK1, PAICS, NDRG1, RCC2, PTPN11, GNB1, SMARCC1, MDH1, RPS3A, RPL18, PTBP1, PTK7, PPA2, CS, HCFC1, AKAP8L, RPL4, DNAJA2, DEGS1, LAMP1, EIF4A3, NOTCH2, MAD1L1, YWHAB, RAB5C, FUCA2, RBMX, RARS1, XPO5, RPS11, BRD4, CAPZB, PEAK1, ACAA2, OCIAD1, TP53, FNDC3A, CYB5A, EPB41L2, MTPN, MCCC1, ZPR1, PRDX1, PITRM1, PNN, TTLL12, RPL27, FKBP3, CEP170, GAPVD1, ABRACL, RAC1, AARS2, MAT2B, SCRIB, NDUFAB1, ACP1, PXN, GOPC, ALG2, DNAJA1, MYH10, CRLF3, HRNR, SRA1, EIF4B, SETD2, UBQLN2, PCMT1, TOX4, CKAP4, LIPA, DBN1, TRIM33, RPS8, PNPT1, DAG1, SDF4, HSPD1, PGP, EMC8, USP19, GALK1, SDHA, GCC2, FDX1, PTGES2, FLOT1, FHL1, NUDT5, PGRMC1, RPL15, PITPNB, ALDOC, TSPAN3, GLUD1, RNF13, ZYX, PMPCB, CTSC, SARNP, RPL7, SEC31A, TCEA1, RPL36, CYCS, PNP, CHCHD3, RPL3, HSPA1B, VARS1, NRF1, ATG3, CDK1, EIF2S1, GBE1, H2BC18, TLE3, GTF2I, GMPPB, TCOF1, CAAP1, MARS1, WARS1, CNN3, EPRS1, RANGAP1, HNRNPA0, ZC3H11A, MAP4, FLNB, ZFR, HADHA, VAT1, PSMA5, IMMT, ACAT1, UCHL1, DCTN2, GSPT1, SPAG9, EIF3E, PSMB5, AHCYL1, CRYZ, GGH, WBP2, ACADM, RBM3, PSMD12, HIBADH, RPL14, TBR1, SNRPC, IDH3A, PAFAH1B2, TIAL1, RANBP3, VPS4A, EIF4G1, SF1, LRPPRC, ADAR, ELAC2, PSPC1, AIMP1, RPL19, LIMD1, PFN1, PSMB4, STMN1, CIP2A, MRTO4, KRT1, PSMD13, ACOT7, TIMM44, SLC4A1AP, CTPS1, RAB21, HNRNPK, MDH2, GRPEL1, PFDN2, RRBP1, RPS6, CAT, RBM8A, PPP1R8, DLD, HDGF, CUL1, PSMB7, HMGCS1, KRT5, ZRANB2, TUBB4B, RTRAF, TRAP1, STRAP, UFC1, QARS1, PUM1, BPNT1, SNRPG, CLIC1, UBE2V1, GSTO1, EIF3G, HECTD1, ATP1A1, TUFM, CCDC3, CLEC16A, SF3B4, HACD3, IKBIP, TMED9, ABCF1, DNASE2, TNPO1, GSR, MCMBP, DLAT, IQSEC1, TSLIG2, PRPF40A, TPI1, GLUL, KRT9, PDIA6, HDHD3, STT3A, PRDX2, TMF1, PUS1, DCTN1, NSFL1C, PLRG1, COPS3, HMGB2, SEPTIN2, MDC1, NUFIP2, PCCA, CENPF, DDX42, CCT6A, RBM4, RPRD2, VBP1, FARSA, RPL17, SMC4, SRP68, HSPH1, IWS1, HMGB1, RPS4X, TMEM205, LIMA1, RANBP1, PRPF19, PSMB6, HMBS, EEA1, STAU1, RPA2, UQCRH, SUGP2, CHORDC1, ACSL4, PSMA4, NT5DC2, DHFR, GNAI2, PSAT1, FOXK1, ATP2A2, XRCC6, GLG1, ARHGAP17, BOD1L1, HDDC3, RPL34, TUBA1C, PRRC2A, VTA1, RPL23, BCKDHA, LRRFIP1, YBX1, PSMA1, PAFAH1B1, SET, PFN2, CLPB, STRN4, CAPN5, ADSL, NUP153, RAB11A, SLC16A1, CCT6B, PPID, ARMCX3, WDR26, RPS27, ABHD10, MOB1B, EXOSC7, MCM4, DHX15, PYGL, HSP90B1, HDAC2, RPS10, CCT2, RPL5, LARP1, RPN1, HSP90AA1, RPS29, VPS29, PPP2R1A, S100A11, TTC38, DCTPP1, ANP32A, RPL23A, HDDC2, PCBP1, SYNCRIP, PEPD, BLMH, EDF1, HSPE1, CCDC6, FKBP8, BCLAF1, MYL6, CPSF7, STIM1, MCM7, PAK2, TXLNG, NOTCH1, NAA50, SGSH, YARS1, MATR3, PFKL, BLVRB, NHERF1, GGA1, LSM6, IRS4, ARPC4, SON, COPA, TUBB, THOC3, RNF20, EIF5, CTTN, RANBP9, YBX3, HNRNPDL, SF3B3, APOE, ACTB, THOP1, UBE2M, KPNA2, PRRC1, MYBBP1A, PCNA, UBE2Z, TRIM28, IPO5, HK1, CDHR2, ATOX1, DNAJC7, DTYMK, SCP2, TWF2, FABP5, GRN, EEF1D, IDH2, GRSF1, SUMO4, AMOT, EIF3H, ATP6V1A, BCAS2, HNRNPA3, LUC7L3, REPS1, LGMN, GAPDH, PCK2, CEP135, ATP5PB, ALDH9A1, SFPQ, YWHAZ, HTATSF1, PSMD4, UGGT1, HPRT1, USP9X, PRDX3, COPS4, ALDH2, TTN, TFAP4, TES, SEC23A, YLPM1, FAM120A, DHCR7, UBA3, EIF4E, GATAD2B, TTC1, NUP54, VPS35, CR1L, PTRH2, LARS2, TSC22D2, RPL22, NUDT9, ACTN4, RBM26, MAZ, GBA1, DAAM2, CIAPIN1, SRP9, IGF2BP1, NUP214, PRMT5, ST13, CAPNS1, NAP1L1, ASAH1, RUVBL1, LARP4, RBM33, WDR1, CUL4B, PPP4C, U2AF1, P4HB, ATP5F1C, ADSS2, DARS2, NAA15, PPIL1, XIAP, YWHAH, PRKDC, PSMD1, YRDC, DNAJC8, PSMC4, PKM, BCCIP, NDUFAF2, G3BP2, KPNA4, CSNK2A1, OXSR1, ENO1, ANXA5, SF3A2, GAA, RAB10, EEF1G, APPL1, PDHA1, SLK, PML, EBP, TIMCC, WDR77, EEF1E1, GANAB, DHX30, EWSR1, DIS3, MTHFD1L, H2BC21, HMOX2, HBS1L, MYCBP, GFM2, STOML2, UQCRC2, NASP, PPAT, MTCH2, RPL39, SLIRP, PHF6, ARL3, CCT3, RAI14, PDLIM1, SAE1, DDX19B, AHNAK, RPS27A, SERPINH1, RPL32, RPS26, CNBP, GTF3C1, RPS19, DDX3X, UBXN7, LBR, TACO1, RPL27A, SDF2L1, ETF1, PYCR2, PSMD8, GPATCH8, KIF5B, LSM14A, ACBD3, DUT, PA2G4, RPL7A, AGK, POLDIP2, CSK, UCHL5, SFXN1, LASP1, FTH1, RPS9, PSMB1, ATXN2, HNRNPH3, CRNKL1, QKI, CKB, TJP1, CCT7, RPS25, EIF4H, RFC3, MANF, UQCRC1, NUP93, PELO, BAIAP2L1, TXNDC12, PIN4, MUC5B, STAM, TFG, RPL11, LRRC59, RPS14, CCAR2, XRCC5, FXR1, MKI67, KLC1, ACTR3, SYCP1, IPO7, TOR1AIP1, TCERG1, NSF, NME2, CHAMP1, USP7, PALS2, PPP1R12A, PAFAH1B3, LAP3, GPX4, PSMD3, PPM1G, HINT1, CHTOP, PSMF1, BRD2, ADH5, DDX5, EIF1AD, ERP44, SNX6, SRRM2, GSTP1, RPL13A, COASY, MRPL12, TBCB, STUB1, PYCR1, CTBP1, DYNLL2, AIP, COX8A, TMOD3, KIAA1671, KHDRBS1, AKR1B1, IFT74, AP2B1, RABEP1, EIF2S3, GRIPAP1, GRB2, RNASET2, WDR6, SERPINE2, PREP, PDIA4, ACACA, LCP1, TALDO1, NPC2, SUCLG1, PDCD2L, NPEPPS, BSG, RPL10A, RTCB, GOLGA2, DNAJB1, PGAM5, CRYZL1, DDX39B, COX5A, PSMD9, ENPP4, WDR33, PLAA, MPST, SNAP23, RANBP2, RBM39, SMARCC2, PSME3, KRT2, BAG6, QPRT, APEX1, SASS6, RTN4, KHSRP, PRMT3, PSPH, SF3B5, SH3GL1, CORO1C, LAMTOR5, GPS1, RDX, PCBP2, RPS20, VDAC3, EXOC6B, RAN, PLCB3, CDC37, SP140L, CAPRIN1, TBCA, COPG1, RPS3, RNF114, ARPC1B, ENAH, RBBP7, UCHL3, ZNF326, STK26, ACTL6A, AHCY, HDLBP, EZR, HADH, PALLD, NAP1L4, GRM1, PDXK, GTPBP4, GPI, CLIP1, DTNBP1, EEF1A1, HUWE1, RPL26, PRCP, DPYSL2, ALB, SLC25A6, PRDX5, OAT, ILF3, PDHB, TMEM33, FOXK2, TFAM, HSPB1, PEBP1, NEFM, PALM2AKAP2, CASD1, PPP5C, RAD23B, TARBP1, PSMA8, MRPL1, SNX2, TXNDC5, SRP14, HNRNPA2B1, FLNC, CLN5, SULT1A4, OPA1, HNRNPU, EEF2, DDI2, POLR1C, CPSF6, PLXNB2, NPM1, IKBKG, CD276, ACTBL2, RPL10, ALYREF, ARPC2, CRKL, GOT2, ZC3H4, TUBA1B, PES1, PRPS1, HGS, FARSB, CACYBP, SCD, ARHGDIA, NDUFA5, CNPY2, KTN1, AARS1, COX5B, BUB3, VCL, LPCAT4, RPRD1B, HSPA4, RPL24, PDCD6IP, DNAJC2, LAMC1, DDX18, HOOK1, BICD2, BAG3, EIF3A, ACOT13, SLC3A2, PPFIA1, DDX17, U2SURP, PHF5A, RPEL1, DDX21, CLTC, RCC1, TBC1D4, RPL21, CLPP, NUCB1, DNMT1, DYNC1LI1, SH3GLB1, CNOT12, ADRM1, PRKN, LMNB1, SF3B1, BDH2, GORASP2, PHGDH, EIF3CL, TCP1, ATXN10, EIF2A, DDX46, GNL3, MTHFD1, BCAP31, PTGES3, MIF, SEPTIN8, SEC62, CMC2, RCN2, ANKRD17, DLG1, IARS1, AHSA1, PDLIM5, AP1G2, FERMT2, CLNS1A, STRN3, AGL, CHCHD2, UBE2C, HS1BP3, SRSF2, DLG3, RPS17, PSMD2, HSPA8, MMS19, NUP98, LDHA, CCT8, GLOD4, PLOD2, PGLS, SRSF11, YTHDF3, CALR, RBM12B, HSPA14, ELAVL2, CBR1, ERC1, LTA4H, SRSF3, EMD, TECR, CPOX, SPC24, SND1, PFAS, GLA, RBM17, GM2A, SBDS, COPB2, HIBCH, ASNS, NUCB2, GBA3, UBQLN1, HNRNPL, AASDHPPT, ARF4, CSNK2B, PRMT1, RPS23, RPS18, TPM3, PTPRF, TACC3, ALDH1B1, DIAPH2, RPL35A, TARDBP, MYH9, SRRM1, VHL, NUDC, LUC7L2, KARS1, NEK9, ANXA2, RPS13, CA2, PSMD14, TXNDC17, ASMTL, PRKCI, GNB2, PHACTR4, UBA2, CDK4, HNRNPH2, PAIP1, LETM1, G3BP1, YWHAG, ACADSB, RPS5, RAVER1, HADHB, FASN, ETFA, TNPO3, TPT1, HAT1, CYP51A1, SEC16A, GOLGA4, TOR1AIP2, DYNC1H1, CARM1, TSPO, SNRNP70, GPHN, SAR1B, PACSIN2, PRKAR2A, NUP50, SNRPF, CNOT4, BAG2, RHOA, CHCHD6, ACTN1, LRPAP1, STIP1, SMARCE1, IPO9, SNRPE, LMNB2, GDI2, KPNA3, DDX1, SLC30A7, DYNC1LI2, HDGFL2, EIF3D, PABPN1, NHLRC2, RPSA, MRE11, RPS21, RPN2, UBAP2L, TPR, ELAVL1, PTGFRN, RBM12, TRAFD1, ARIH1, YTHDC1, KRT10, HNRNPAB, PLS3, RBM10, U2AF2, TOMM40, HSPA13, PPP1CC, PDCD5, LONP1, SRRT, PABPC4, DDB1, SCO2, SNRPD3, ACLY, G6PD, RPL29, SPART, UBE2D3, FSCN1, DIABLO, ZC3H14, PSMD10, SEC13, EIF1AX, NME1, TXLNA, DAZAP1, YTHDF2, SSU72, TPD52L2, BRD8, NUMA1, RNH1, RPL38, FBL, ECHS1, MTHFD2, RPS24, BSDC1, PSAP, EFTUD2, LAMTOR1, CYB5R3, TOMM34, RBX1, C1QBP, RPL28, ECI2, MCM2, SRSF7, H2AZ2, MAP1B, SPTAN1, CLINT1, AFDN, COPS8, RUFY1, ALDH18A1, THOC7, TRIP11, ITGB1, RCN1, HMGB3, ACTA1, HSD17B4, COA7, PSMC6, SRP72, SAMD4B, SAFB, CYB5B, ATXN2L, SSB, SUPT5H, FOXP1, USO1, PPIH, NUP43, PPM1F, IDH1, CAD, PDE12, RPS15A, DVL2, TUBB6, YWHAE, TLN1, LMNA, RPL6, CTSB, MRPL11, PSMC3, SNRPB, PVR, ISYNA1, TXN, LARS1, PRDX6, IGF2R, HSP90AB1, PABPC1, RING1, FUBP3, TAB1, CASC3, ENOX1, SNRPD1, PCBD1, RPS2, DFFA, RPL13, IQGAP1, ERH, EIF4A1, PRPF8, PGAM1, RPL31, TM9SF2, DBNL, NONO, SNRNP200, WNK2, TPP1, SARS1, PRRC2C, UBE2T, TTC4, RPL37A, MTA2, NDUFA8, PSMC2, RTN3, RFC2, PPIA, ATP1B3, CCT4, PTPRJ, PROSER2, HNRNPH1, CHMP4B, HSPA9, CD2AP, PSMC1, MCM6, PPT1, RACK1, ACSL3, RPS7, HNRNPM, DSG3, SEPTIN11, HSPA5, CADM1, RRM1, FH, VIM, EIF3B, BRAP, USP5, HOMER3, CDC5L, GLO1, OXR1, ATP5F1B, IRF2BP2, PPIL4, DPYSL5, SUGT1, RPS28, NAA10, PSMA3, SEC22B, LMAN1, KIF11, AAGAB, ITGA5, SUMO1, RPL8, PTCD3, LIN7C, PRRC2B, ACO2, RAB1B, HCCS, EDC3, SETD7, RPS16, FUBP1, FKBP10, GLB1, LDHB, PPIF, CREG1, SPTBN1, PGD, UBAP2, PDIA3, NUP37, IGF2BP3, RPLP1, PSMB2, H1-10, HYOU1, FLNA, MAPK1, ANP32B, NDUFA10, DRAP1, CARHSP1, ECI1, MSN, PACSIN3, MYG1, SPCS2, EDC4, SLC25A3, UBE2L3, HNRNPR, ERO1A, FUS, MCM3, DEK, NARS1, HNRNPC, LOC102724023, SRI, PGM3, ATIC, NCAPH, DCP1A, EEF1B2, TMPO, CPNE1, PLD3, ARL8A, CIAO2B, CTBP2, USP34, KMT2B, COPZ1, ANXA6, VKORC1, ALDOA, SLIT1, TMX1, TOMM70, NUBP1, SYAP1, GMPS, RPL35, MARCKS, EIF2S2, SHMT2, RBBP4, ESD, MAT2A, SF3B2, ZNF207, STAG2, UPF1, COPS2, PARP1, PSMD6, ATP5F1A, FKBP1A, RPL12, RPL37, PHB1, NUTF2, SPEN, API5, ALDH1A2, PSMA6, TKT, POLR2G, EIF5A, MRPS23, UBA6, SF3B6, SF3A3, APOB, XRN2, AK2, CAND1, SCRN2, LACTB2, ZNF503, SRM, RPA3, SNX3, COX4I1, LARP4B, SRSF6, LSM8, CPVL, GLRX3, MCM5, SEPTIN9, CTSD, CHERP, HNRNPF, IARS2, RBM25, LAMP2, AKR7A2, TAGLN2, RPLP0, APEH, TAF15, RNPEP, SNRPA, MPI, VCP, PPP2CA, ILF2, ARCN1, NUP62, GOLGA3, DHX9, CYFIP2, PC, ABHD14B, APOA1, CSE1L, OLA1, CSDE1, DARS1, ZC3H15, MRPS27, IRGQ, CYC1, VDAC1, UBE2O, SUCLA2, THRAP3, NRAS, PARK7, PSMD11, XPO1, VASP, FSIP2, AGFG1, JPT2, POTEE, P3H1, RPL18A, CENPV, ARF3, SAFB2, PLIN3, GOLIM4, ZNF703, GIPC1, CSRP2, CAP1, RPA1, NLRP6, AKAP12, COXFA4, CFL1, AIFM1, EIF3L, SNX5, DYNC1I2, SMC2, RMDN1, DST, MRPL58, CLTA, RBM14, BABAM1, YWHAQ, ABCE1, ACIN1, MAPRE1, FAM50A, AHSG, ANXA1, CSTF2T, CTH, AK4, HNRNPD, TARS1, CANX, PFDN5, SPDL1, PUF60, SHTN1, TRA2B, DKC1, H2AC20, SEPTIN7, SERBP1, TSN, GART, UACA, PRDX4, CLUH, EIF3I, GARS1, DDT, SLC25A5, SAP130, COPB1, SQSTM1, SEC23B, GOLGB1
Column: 41467_2022_32689_MOESM7_ESM.xlsx-Parkin_N_miniSOG-T_Gene_Symbol
Caption: ligase, and mutations in Parkin are known to cause autosomal recessive juvenile Parkinson’s disease (AR-JP)**4**  Supplementary Data 4

Genes (815): RBM26, PRDX4, SDF4, RPS24, ACTB, ALDOC, MTHFD1, TPM3, ANLN, ERP44, SRRT, SLC25A5, GOLGB1, RBBP4, CHERP, PPIA, EIF4B, EIF1AX, PEBP1, PDIA3, CREG1, SLC16A11, RHOA, BOD1L1, DHFR, EPS15, RPS13, PLIN2, RAD23B, SAP130, CHCHD3, TUBB, HMGB3, SSB, TTC1, GCC2, ARHGDIA, RPS2, PRPF4, FLNA, SPTAN1, DLD, LUC7L2, RPLP1, DYNLL1, ZC3H13, SHMT2, TP53, RPS12, LARP4, UBE2M, ACIN1, MTPN, TCERG1, DKC1, FOXC1, CTSC, HDLBP, ALDH9A1, MYH9, RPS27A, HNRNPU, RPL15, DYNC1H1, RPL4, CCT7, ACTA1, RBM12, WDR1, PTK7, RNH1, RCC2, TSSC4, ACO2, PDLIM5, SRSF3, RPL19, RPS3, THOC3, TOX4, THOC7, RPL10, PSMA6, EIF3G, SMC1A, HTATSF1, NPM3, SPC24, PHGDH, ATP5F1B, IRF2BP2, RPL26, WDR77, RNF20, ACTN4, RBM10, LMNB2, LDHB, NUMA1, GART, YLPM1, CD2AP, RPL13A, PRKDC, PAF1, SEC13, ADSS2, KHDRBS1, TLE3, HPRT1, PDLIM1, AHNAK2, SNU13, TAF15, AMOT, MPI, HSPA4, HSPD1, SF3B2, RPS20, SF3B4, CCT2, SNRPB, DDB1, NSFL1C, SSU72, SEPTIN2, RRBP1, PEAK1, TXLNA, MCM4, PSMD9, CAD, CFL1, LONP1, PLIN3, BSG, AKR1B1, PCBP1, PUF60, MATR3, FKBP10, EEF1G, PSMD2, TBCA, MCM3, HNRNPDL, PSMA3, ERC1, CTTN, NUCB2, LMNA, MAT2B, LSM4, DSTN, CCT6B, MEIS2, DPYSL2, PSMA4, SERPINE2, KTN1, MAPRE1, CCDC6, SRSF11, POU2F1, RPL27, AHNAK, H2BC18, RPL37A, RPS4X, SNRNP200, YWHAE, CTBP2, GLRX3, RARS1, TERF2IP, REXO2, LGMN, RANBP9, PDE12, EIF2S2, CCAR2, CALU, PCMT1, CLHC1, CHD8, HDGF, GORASP2, ELOB, MCM2, ZPR1, MIF, BPNT1, AKR7A2, POLR1C, ALDH18A1, RPE, ARID1A, TLN1, TXLNG, BRD4, CSE1L, MYDGF, MAD1L1, MKI67, NUP153, SRSF7, U2AF1, SGTA, GTF2I, ALDH1A2, SUGT1, ALDH1B1, PRPS1, PSMB7, H1-10, HSP90AB1, TCP1, RPS18, FH, UBE2D3, RPS6, PIN4, EIF5A, AK4, CPNE1, PHAX, PCNA, PALLD, PACSIN2, SRSF2, SNRPG, KHSRP, CAPNS1, RPS23, BICRA, PABPC4, FIP1L1, STUB1, SERBP1, PCF11, TRIM28, SRSF6, PSMD14, RPL29, MCCC1, PA2G4, FAM50A, PHF6, EIF4A3, DCTPP1, HNRNPL, ZNF326, HNRNPD, COA7, CCT6A, EIF4E, RPS17, PSMA1, RCC1, RPL27A, CHD3, XPO1, NPM1, DDX1, TFAP4, ZC3H11A, LRPAP1, SUMO1, RPRD1B, SF3A3, DNAJB1, NUDC, SFSWAP, NME1, CAP1, CTBP1, SMARCE1, IDH3A, RPL36, ZHX2, DDX19A, RPL32, HYOU1, HCFC1, SRM, ATP1A2, ZNF207, SIN3A, RPS15A, AKAP12, FHL1, PML, ABCE1, PPA2, TBCB, TP53BP1, AK2, RANGAP1, RPL7, FKBP1A, TES, CPSF7, CNPY2, PSPC1, KATNAL2, DSP, CTSB, PAFAH1B2, CHTOP, SUCLG1, BRD8, BAG2, MCM7, AHSG, ALDOA, RPS14, KPNA2, DFFA, PPIH, RBBP7, CENPF, TXNDC5, SFXN1, HNRNPH2, PSMC4, PRDX6, NUDT5, CDC5L, ZNF503, PSMA5, ZYX, DUT, CLTA, SF3A2, HMOX2, ACAT1, TTLL12, CLPB, DDT, BAG6, CCT8, CPOX, GRHPR, PRDX3, SUMO2, ARID1B, RPS19, MED4, DDX17, HNRNPAB, IRGQ, CLNS1A, TPM2, PDCD6IP, YWHAB, ZNF703, QSER1, VCL, RBBP6, HMGB2, PARP1, EIF4A1, PGK1, FUBP3, HNRNPR, DNAJC7, NDRG1, PSMC1, FKBP4, ZC3H18, LDHA, TPM1, CS, CKB, VIM, MCM6, MTA2, GOLGA3, SNX2, PSMB6, PRPF8, CYP51A1, ARL3, PRDX1, H2BC21, S100A11, YWHAQ, ST13, CACYBP, ATF2, CLTC, HINT1, RPS25, UBXN7, TACC3, TRIP6, GANAB, COX5A, CYCS, SFPQ, RPL22, FDX1, SARNP, RPL13, PTGES3, ALDH2, AARS1, ADSL, NDUFA8, ADAR, RPS8, FUS, DHX9, TFG, NCOR1, UBA1, HADH, RPL21, RTN3, NAP1L4, CCT5, IMPDH2, GPKOW, LOC102724023, RPRD2, TPR, ANP32B, FUBP1, UQCRC1, KIF5B, DTYMK, TIMM8A, TARDBP, RPL23A, PAICS, SAFB, AIMP1, HNRNPC, CHMP4B, CREB1, RCN1, VCP, PTBP1, MAP4, CNN3, HSP90B1, NASP, PAK2, RAB10, CNBP, PSIP1, UBE2NL, MCM5, TCF20, MARS1, RUVBL1, HMGCS1, RCN2, GSTO1, PSMD1, RPL39, RPL10A, XRCC5, HGS, EPRS1, SPART, PSAT1, RPS26, PPM1G, H2AC20, EIF3I, TXNDC17, ACTN1, OLA1, BLVRB, ZRANB2, PFN1, HNRNPM, EEF1A1, TCEA1, ATP6V1A, AFDN, IRS4, PRRC2A, MTHFD2, NUCKS1, RPL17, SF1, PRRC2C, RPLP0, RBM17, ZC3HAV1, NIPBL, PSMD13, RPL23, RAVER1, RPL31, HSPA5, DNAJA1, GPHN, RPS16, RACK1, KPNB1, AHSA1, NUP50, EDF1, CAND1, SNRNP70, JPT2, AIP, HSPA9, CRKL, PPA1, PCBP2, GAPDH, RBM3, TMPO, MDH2, TACO1, CNOT12, SNRPD3, UBAP2L, VTA1, ILF3, SUPT5H, CHORDC1, MRPL11, H2AZ2, ACLY, RABEP1, UBE2T, MRE11, CDC37, PARK7, HSPA8, GIGYF2, UCHL1, FKBP3, NCAPH, SF3B1, EEA1, SMARCC2, GRPEL1, BCLAF1, EMC8, RBM33, DBN1, SNRPC, ELAVL1, PPP2R1A, SCAF11, BICD2, ABHD14B, RANBP3, PDIA4, CAPRIN1, YWHAG, SPEN, PLS3, EIF4H, RPL18, PKM, WBP11, THRAP3, PTPRF, ZFR, FLNC, WDR33, CD2BP2, RPL3, ETFA, MYL6, PLOD2, PSMD10, PABPC1, RPL35, ECHS1, TKT, PGAM1, TFAM, STIP1, MED1, CALR, ENAH, CCS, CA2, TRA2B, EEF1D, HNRNPA3, RAN, SNX3, HNRNPA0, HNRNPF, SEPTIN11, GSPT1, RPS10, P4HB, TRAP1, FOXK2, TMOD3, GLO1, PDIA6, CLIC1, TIMCC, LMNB1, SERPINH1, SF3A1, STRAP, AIFM1, PSPH, TPP1, TRIM33, ACBD3, GMPS, PRPF19, C1orf35, XRCC6, EPS15L1, HNRNPH1, BCAS2, YBX1, PFAS, NCOR2, FOXJ3, LSM8, H2AC25, PDHB, GTF2F2, IMMT, RPL6, RBM8A, EEF2, HNRNPA2B1, EZR, DRAP1, NUTF2, TXNDC12, DYNC1LI1, ILKAP, GSTP1, CSTF2, GOLGA2, ESD, CEP170, MIER1, G3BP2, PGRMC1, PNN, CPSF6, PRKCSH, GRB2, BCOR, ENO1, AHCY, TCOF1, PRDX2, EPB41L2, RPL28, SBDS, HNRNPA1, TMF1, VDAC1, PGAM5, ATXN2L, LACTB2, CIAPIN1, ZNF687, UBAP2, SNW1, HMGB1, AASDHPPT, MDC1, EIF6, HSPA1B, HDGFL2, EIF3CL, EIF5, SRRM1, GALK1, NAP1L1, OAT, PDCD5, UBQLN2, NME2, SPTBN1, TPT1, ALYREF, RPA2, EWSR1, TXN, TUBB4B, HNRNPK, RPL12, NSUN2, GATAD2B, HSP90AA1, SCRN2, RPL34, PSMC3, INIP, FOXK1, DNAJC8, ACTBL2, DDX39B, RPL8, PCCA, ATIC, SMARCC1, ZHX3, RPL24, PRPF40A, RBM25, HMBS, RPS3A, PSMD4, NUCB1, LIMD1, SEC16A, SEC31A, MARCKS, LRRFIP1, GNB4, DEK, HOXA5, USP5, PMPCB, ACOT13, RPS5, YWHAZ, RANBP1, TIPRL, CCT4, VDAC2, ITGA5, ADRM1, DARS1, ZC3H4, RBMX, RPL18A, UBA2, ATXN2, TUBA1B, FSCN1, ALB, BCL7C, RPL14, DAZAP1, STMN1, PPP1R7, DCTN2, CHCHD2, QKI, BAG3, RBM39, DLG1, ARF3, SRI, PBK, C1QBP, PC, RNF40, COPS4, SYNCRIP, TBL1X, RPL36A, SCD, PGLS, NONO, SET, HSPH1, TUFM, VARS1, CCT3, ACACA, SNRPA, PRKAR2A, LUC7L3, SRRM2, FLNB, DPF2, NUCLEOLIN, PAFAH1B3, SLC4A1AP, CKAP4, RPL7A, UBQLN4, RPSA, SH3GL1, U2AF2, TPI1, CPVL, ACADSB, OCIAD1, RBM4, ASF1B, CSDE1, ANP32A, SF3B3, PTGES2, GPATCH8, IGF2BP1, SSBP1, DNAJA2, UCHL5, RPL5, GOPC, SCRIB, KLC1, HDDC3, TAGLN2, DBNL, GLOD4, FASN, HNRNPH3
Column: 41467_2022_32689_MOESM6_ESM.xlsx-BRD4_2min-T_Gene_Symbol
Caption: 20 min were used to regulate the labeling radius (Fig. 4a and Supplementary Data **3**)  Supplementary Data 3

Paper: PMC9392063 (part 1 of 7)
